Paper: PMC12829389
Gene lists read by software from the paper's tables and supplementary files (Rummagene). Names were converted to human gene symbols, whatever the organism studied; row order is not kept.

Column: jitc-14-1.nxml-Table_1-Marker
Genes (10): ARG1 CD19 CD274 CD4 CD40 CD86 CD8A MRC1 PTPRC SELL
